Paper: PMC12513643 (part 1 of 2)
Source: Rummagene, which extracts columns of genes from supplementary tables. Genes are given as human symbols even where the study used another organism, and not in the table's order.

Column: ppat.1013560.s011.xlsx-WNV-WT-Unnamed_10; ppat.1013560.s012.xlsx-WNV-WT-Unnamed_10
Genes (10): AGA AGT ATM DOCK11 FLVCR2 GAA GCA GGCT GUCY2C MPG

Column: ppat.1013560.s011.xlsx-ENS1-Per-Unnamed_10; ppat.1013560.s012.xlsx-ENS1-Per-Unnamed_10
Genes (7): AGA GCG GGCT GLYAT ITGA2B MPG SERPINA1

Column: ppat.1013560.s011.xlsx-ENS1NS5-_Per-Unnamed_10; ppat.1013560.s012.xlsx-ENS1NS5-_Per-Unnamed_10
Genes (7): AGA CAT FBN2 GCA GCG GLS QPCT

Column: ppat.1013560.s011.xlsx-ENS1NS5_CG-Unnamed_10; ppat.1013560.s012.xlsx-ENS1NS5_CG-Unnamed_10
Genes (5): AGA AGT DOCK11 SERPINA1 TGM2

Column: ppat.1013560.s011.xlsx-E-MAXNS5-MAX-Unnamed_9; ppat.1013560.s012.xlsx-E-MAXNS5-MAX-Unnamed_9
Genes (10): AGA ATM GAA GCA GLS MPG QPCT SERPINA1 TAT TGM2

Column: ppat.1013560.s011.xlsx-E-MAX_FR-Unnamed_9
Genes (7): AGA CAT DOCK11 GAA GGCT GLS GLYAT

Column: ppat.1013560.s011.xlsx-WNV-WT_FR-Unnamed_10; ppat.1013560.s012.xlsx-WNV-WT_FR-Unnamed_10
Genes (6): GGCT GLS GUCY2C MPG SFXN1 TGM2

Column: ppat.1013560.s012.xlsx-E-MAX_FR-Unnamed_9
Genes (6): AGA DOCK11 GAA GGCT GLS GLYAT

Column: ppat.1013560.s013.xlsb-B-3h_MOCK_vs_WNV-WT-Table_S4_B-_3h_MOCK_vs_WNV-WT_-_significant_DEGs
Genes (139): ACSL1 ADAM23 ADCY7 ADGRL1 AGTR1 AGXT AKNA ALDOC ALMS1 APOC3 AQP10 ARG1 ARL8A ASGR1 ATP9A ATR BEX4 BHLHE40 BNIP3 BNIP3L C3 CCDC183 CCN2 CD38 CDK6 CDKN1A CENPF CGNL1 CPLANE1 CPT1B CREBBP CSNK1G1 CXCL5 CXCL6 CYP26B1 DDIT4 DGKK DMRTA1 DTX3L DUSP5 DUSP6 DYNC1H1 EFNA1 EGFR EGR1 EPO ERC1 FAT1 FHL3 FSBP GDF15 GLIS3 GOLGB1 GON7 GPR157 HAL HERC2 HGFAC HP HUWE1 ICAM1 IKBKE IRF9 ITPR1 ITPR2 ITPR3 KIAA1217 LBP LFNG LIF LRG1 MDC1 MDN1 MEGF10 MICAL2 MKI67 MTOR MYCBP2 NAGS NAT8 NEB NFATC2 NR0B2 NSD1 NUP214 OAS3 OR2I1 OSMR PARP14 PARP9 PDK1 PDLIM2 PEAK1 PFKFB4 PGK1 PIK3AP1 PLEKHA2 PNCK POLR1A POU6F2 PRKDC RAB43 RALGAPA1 RALGAPA2 RASSF9 RELN RGPD1 RGS16 SAT2 SERPINA3 SERPINE1 SLC2A1 SLC51A SLC6A14 SLC6A8 SLX4 SMCR8 SNCAIP SOBP SOCS1 SOD2 SPAG4 SPRY1 SPTBN1 STAT3 SVIL TCIM TFF1 TFF2 TLE6 TMEM161B TMEM45A TNFSF4 TRPV2 TSPAN18 TUBGCP5 TXNIP VNN2 ZACN

Column: ppat.1013560.s013.xlsb-B-3h_MOCK_vs_WNV-WT-Unnamed_1
Genes (155): ACSL1 ADAM23 ADCY7 ADGRL1 AGTR1 AGXT AKNA ALDOC ALMS1 APOC3 AQP10 ARG1 ARL8A ASGR1 ATP9A ATR BDP1 BEX4 BHLHE40 BNIP3 BNIP3L C3 CCDC183 CCN2 CD38 CDK6 CDKN1A CENPF CGNL1 CPLANE1 CPT1B CREBBP CSNK1G1 CXCL5 CXCL6 CYP26B1 DDIT4 DGKK DMRTA1 DTX3L DUSP5 DUSP6 DYNC1H1 EFNA1 EGFR EGR1 EPO ERC1 FAT1 FHL3 FSBP GARRE1 GDF15 GLIS3 GOLGB1 GON7 GPR157 HAL HERC2 HGFAC HLA-A HMOX2 HP HSPA1A HSPA1B HUWE1 ICAM1 IKBKE IRF9 ITPR1 ITPR2 ITPR3 KIAA1217 LBP LFNG LIF LRG1 MCCC2 MDC1 MDN1 MEF2B MEGF10 MICAL2 MKI67 MTOR MYCBP2 NAGS NAPEPLD NAT8 NEB NFATC2 NR0B2 NSD1 NTAN1 NUP214 OAS3 OR2I1 OSMR PARP14 PARP9 PDK1 PDLIM2 PEAK1 PFKFB4 PGK1 PIK3AP1 PLEKHA2 PNCK POLR1A POU6F2 PRKDC RAB43 RALGAPA1 RALGAPA2 RASSF9 RELN RGPD1 RGS16 SAT2 SERPINA3 SERPINE1 SLC2A1 SLC39A4 SLC51A SLC6A14 SLC6A8 SLX4 SMCR8 SNCAIP SOBP SOCS1 SOD2 SPAG4 SPRY1 SPTBN1 STAT3 SVIL TBC1D9B TCIM TFF1 TFF2 TLE6 TMEM161B TMEM45A TNFSF4 TRAPPC12 TRIM27 TRPV2 TSPAN18 TUBB TUBGCP5 TXNIP UBD VNN2 ZACN

Column: ppat.1013560.s013.xlsb-C-3h_MOCK_vs_WNV-WT-Unnamed_1
Genes (7): EGR1 HLA-A ICAM1 IRF9 NUP214 OAS3 SOCS1

Column: ppat.1013560.s013.xlsb-E-3h_MOCK_vs_E_UA-Table_S4_E-3h_MOCK_vs_E_UA_-_significant_DEGs
Genes (377): ABCA7 ABCB11 ABHD2 ABTB1 ACACA ACBD4 ACSM2A ADCY7 ADM ADM5 ADRB1 AFF2 AGTR1 AGXT AHNAK AJM1 AK9 AKAP7 ALDOC ALMS1 AMOT ANK2 ANKRD37 ANKRD50 ANKZF1 ANO9 APOA4 APOC3 AQP10 ARG1 ARLN ARMCX4 ARMH1 ASAP2 ASGR1 ASH1L ASPM ATP23 B4GALNT4 BAAT BEX4 BHLHE40 BIRC6 BLTP3A BNIP3 BNIP3L BRCA2 BRD2 C7 C8B C8orf58 CA9 CACNA1A CANX CARD19 CASP8AP2 CC2D2B CCDC183 CCDC24 CD300LF CDRT4 CENPF CEP350 CES3 CGNL1 CIDEC CIT CKAP5 CKB CLDN14 CLDN3 CMC4 CNOT1 COL12A1 COL18A1 CPS1 CPT1B CRYBG3 CSAD CSNK2B CXCL1 CXCL8 CYGB CYP2B6 CYP2C8 DDIT4 DEMA1 DEPTOR DGKK DLC1 DLG5 DMKN DMTN DNAH1 DNAJC13 DNHD1 DOCK11 DOCK8 DORIP1 DST DUOX2 DYNC1H1 DYNC2LI1 EEF1A2 EFNA1 EFNA3 EGFR EHMT2 ELOVL4 ENDOD1 ENO2 ENTPD2 EP300 EP400 EPO ERC1 ERLN FABP1 FAM13A FAM162A FAM169A FAM229A FAM234B FANCB FAT1 FBN1 FGF11 FLNB FOS FRAS1 FRYL FSBP FXYD3 FZD2 GARRE1 GDF15 GOLT1A GPR75 GTF2H2C HAGHL HAL HCAR2 HCAR3 HEATR5B HECTD4 HECW2 HELB HERC1 HERC2 HES1 HES4 HEY1 HGFAC HILPDA HIVEP2 HLA-A HLA-E HPN HSD11B1L HUNK HUWE1 ICE1 IFNAR2-IL10RB IFT43 IGFBP1 IGFBP2 IL2RG INHA INSIG2 IQGAP1 ISG15 ITPR2 ITPR3 JAM2 KAT6A KCNMB3 KIDINS220 KIF24 KISS1R KMT2D LCN12 LCT LGI4 LHX4 LIF LRP2 LRRC75B LSM14A LUM MACF1 MALRD1 MAP1A MAPK13 MAST1 MDC1 MDN1 MED1 MELTF MGAM MICAL2 MIF MKI67 MLLT6 MOGAT3 MPPED1 MTCL2 MTLN MTOR MXI1 MYCBP2 MYO7B NCBP2AS2 NCR3LG1 NDRG1 NEB NEDD9 NEU1 NF1 NMRAL1 NOS1AP NOTCH2 NOTUM NPDC1 NPIPB12 NPIPB15 NPM2 NR0B2 NR2C2 NSD1 NUDT14 NUP214 P4HA1 PANX1 PAPPA2 PCDHA4 PCDHGA10 PCDHGB5 PCDHGC3 PCK1 PDE4C PDK1 PDLIM2 PEAK1 PFKFB4 PGK1 PIEZO2 PIGZ PIK3IP1 PITX2 PJVK PLEKHA2 PMFBP1 PNCK POFUT4 POLQ POLR1A PPFIA4 PPP1R3G PRKDC PRPF8 PRR14L PRR15L PSMB10 PTGES3L-AARSD1 PTPRB PTPRG PTPRK PYCR3 QSER1 RAB3A RAD50 RALGAPA1 RANBP2 RBM27-POU4F3 RELN RFNG RFX2 RGL3 RGPD1 RGPD5 RGPD6 RGPD8 RGS16 RHPN1 RIT1 RNF215 RPS10-NUDT3 RTN2 SAT2 SBNO2 SCN8A SDCBP2 SELENOM SERINC2 SERPINA11 SERPINA3 SERPINA7 SERPINE1 SETX SH3YL1 SHLD3 SI SIM1 SLC16A3 SLC1A3 SLC27A1 SLC2A1 SLC51A SLC6A8 SMCR8 SMG1 SPACA9 SPAG4 SPEN SPTBN1 SRCAP SULT1A3 SV2A SYNE2 SYNGR1 TAF4 TASOR2 TCEA2 TCF20 TCIM TEX15 TFF1 TFF2 TFF3 TGFBR3L TINAGL1 TLE2 TLE6 TM4SF20 TM4SF4 TMCC1 TMEM151A TMEM198 TMEM256 TMEM45A TMEM54 TMPRSS9 TMSB4X TNFRSF14 TPR TRAPPC2B TRIM67 TRRAP TUBA1A TUBB8B TUBGCP5 TXNIP UBR4 UCN3 USF3 USP37 USP54 UTP14C UTP20 UTRN VARS2 VPS13A VPS13B WDFY3 WDR54 ZACN ZBED6 ZDHHC19 ZFP69B ZNF221 ZNF407 ZNF66 ZNF688 ZNF709 ZNF724 ZNF81 ZSWIM4

Column: ppat.1013560.s013.xlsb-E-3h_MOCK_vs_E_UA-Unnamed_1
Genes (413): ABCA7 ABCB11 ABHD2 ABTB1 ACACA ACBD4 ACSM2A ADAM9 ADCY7 ADM ADM5 ADRB1 AFF2 AGTR1 AGXT AHNAK AJM1 AK9 AKAP7 ALDOC ALMS1 AMOT ANK2 ANKRD37 ANKRD50 ANKZF1 ANO9 AP2A2 APOA4 APOB APOC3 AQP10 ARG1 ARLN ARMCX4 ARMH1 ASAP2 ASGR1 ASH1L ASPM ATP23 B2M B4GALNT4 BAAT BAG6 BDP1 BEX4 BHLHE40 BIRC6 BLTP3A BNIP3 BNIP3L BRCA2 BRD2 C7 C8B C8orf58 CA9 CACNA1A CANX CARD19 CASP8AP2 CC2D2B CCDC183 CCDC24 CD300LF CDRT4 CENPF CEP350 CES3 CGNL1 CIDEC CIT CKAP5 CKB CLDN14 CLDN3 CMC4 CNOT1 COL12A1 COL18A1 CPS1 CPT1B CRYBG3 CSAD CSNK2B CXCL1 CXCL8 CYFIP1 CYGB CYP2B6 CYP2C8 DDIT4 DEMA1 DEPTOR DGKK DHX16 DLC1 DLG5 DMKN DMTN DNAH1 DNAJC13 DNHD1 DOCK11 DOCK8 DORIP1 DST DUOX2 DUSP8 DYNC1H1 DYNC2LI1 EEF1A2 EFNA1 EFNA3 EGFR EHMT2 ELOVL4 ENDOD1 ENO2 ENTPD2 EP300 EP400 EPO ERC1 ERLN FABP1 FAM120B FAM13A FAM162A FAM169A FAM229A FAM234B FANCB FAT1 FBN1 FGF11 FLNB FLOT1 FOS FRAS1 FRYL FSBP FXYD3 FZD2 GARRE1 GDF15 GOLT1A GPI GPR75 GTF2H2C HAGHL HAL HCAR2 HCAR3 HEATR5B HECTD4 HECW2 HELB HERC1 HERC2 HES1 HES4 HEY1 HGFAC HILPDA HIVEP2 HLA-A HLA-E HPN HSD11B1L HUNK HUWE1 ICE1 IFNAR2-IL10RB IFT43 IGFBP1 IGFBP2 IL2RG INHA INSIG2 IQGAP1 ISG15 ITPR2 ITPR3 JAM2 KAT6A KCNMB3 KIDINS220 KIF24 KISS1R KMT2D LCN12 LCT LGI4 LHX4 LIF LRP2 LRRC75B LSM14A LUM MACF1 MALRD1 MAP1A MAPK13 MARVELD2 MAST1 MCCC2 MDC1 MDN1 MED1 MELTF MFHAS1 MGAM MICAL2 MIF MKI67 MLLT6 MOGAT3 MPPED1 MTCL2 MTLN MTOR MXI1 MYCBP2 MYO7B NAPEPLD NCBP2AS2 NCR3LG1 NDRG1 NEB NEDD9 NEU1 NF1 NMRAL1 NOMO3 NOS1AP NOSTRIN NOTCH2 NOTUM NPDC1 NPIPA6 NPIPB12 NPIPB15 NPM2 NR0B2 NR2C2 NSD1 NSF NUDT14 NUP214 OCLN P4HA1 PANX1 PAPPA2 PCDHA4 PCDHGA10 PCDHGB5 PCDHGC3 PCK1 PCMTD2 PDE4C PDK1 PDLIM2 PEAK1 PFKFB4 PGK1 PIEZO2 PIGZ PIK3IP1 PITX2 PJVK PLEKHA2 PMFBP1 PNCK POFUT4 POLQ POLR1A PPFIA4 PPP1R3G PRKDC PRPF8 PRR14L PRR15L PRRC2A PSMB10 PTGES3L-AARSD1 PTPRB PTPRG PTPRK PYCR3 QSER1 RAB3A RAD50 RALGAPA1 RANBP2 RBFOX2 RELN RFNG RFX2 RGL3 RGPD1 RGPD5 RGPD6 RGPD8 RGS16 RHPN1 RIT1 RNF215 RPS10-NUDT3 RTN2 SAT2 SBNO2 SCAMP3 SCN8A SDCBP2 SELENOM SERINC2 SERPINA11 SERPINA3 SERPINA7 SERPINE1 SETX SH3YL1 SHANK3 SHLD3 SI SIM1 SLC12A7 SLC16A3 SLC1A3 SLC27A1 SLC2A1 SLC39A4 SLC51A SLC6A8 SMCR8 SMG1 SPACA9 SPAG4 SPEN SPTBN1 SRCAP SULT1A3 SV2A SYNE2 SYNGR1 TAF15 TAF4 TASOR2 TCEA2 TCF20 TCIM TEX15 TFF1 TFF2 TFF3 TGFBR3L TINAGL1 TLE2 TLE6 TM4SF20 TM4SF4 TMCC1 TMEM151A TMEM198 TMEM256 TMEM45A TMEM54 TMPRSS9 TMSB4X TNFRSF14 TNKS TPR TRAPPC12 TRAPPC2B TRIM27 TRIM67 TRRAP TUBA1A TUBB8B TUBGCP5 TXNIP UBR4 UCN3 USF3 USP37 USP54 UTP14C UTP20 UTRN VARS1 VARS2 VPS13A VPS13B VPS52 WDFY3 WDR54 ZACN ZBED6 ZBTB12 ZDHHC19 ZFP69B ZNF221 ZNF407 ZNF43 ZNF66 ZNF688 ZNF709 ZNF724 ZNF81 ZNF852 ZSWIM4

Column: ppat.1013560.s013.xlsb-F-3h_MOCK_vs_E_UA-Unnamed_1
Genes (8): B2M FLNB HLA-A HLA-E ISG15 NUP214 RANBP2 TPR

Column: ppat.1013560.s013.xlsb-H-3h_MOCK_vs_E_CG-Table_S4_H-3h_MOCK_vs_E_CG_-_significant_DEGs
Genes (76): ACACA AGTR1 AHNAK AKAP7 ALMS1 AQP10 ASAP2 BHLHE40 BIRC6 C8orf58 CA9 CANX CGNL1 COL12A1 COL18A1 CPT1B CSAD DDIT4 DST DYNC1H1 EP300 EP400 EPO ERC1 FBN1 FRAS1 FSBP GARRE1 GGT1 GPR157 HERC1 HERC2 HILPDA HUWE1 IGF2R ITPR2 ITPR3 KMT2D LOC122526780 LRRC24 MACF1 MDC1 MDN1 MKI67 MTCL2 MTOR NEB NR2C2 NSD1 PANX1 PCDHGB5 PCNT PDLIM2 PFKFB4 PIK3AP1 PNCK POLR2A PRKDC PRR15L RAB43 RELN RGPD6 SERPINE1 SLC2A1 SLC51A SMCR8 SPTBN1 SRCAP SYNE1 TFF1 TFF2 TRIO USP54 UTRN WDFY3 ZBED6

Column: ppat.1013560.s013.xlsb-H-3h_MOCK_vs_E_CG-Unnamed_1
Genes (92): ACACA ADAM9 AGTR1 AHNAK AKAP7 ALMS1 APOB AQP10 ASAP2 BAG6 BHLHE40 BIRC6 C8orf58 CA9 CANX CGNL1 CLPTM1L COL12A1 COL18A1 CPT1B CSAD CYFIP1 DDIT4 DST DYNC1H1 EHMT2 EP300 EP400 EPO ERC1 FBN1 FRAS1 FSBP GARRE1 GGT1 GPR157 HERC1 HERC2 HILPDA HUWE1 IGF2R ITPR2 ITPR3 KMT2D LPCAT1 LRRC24 MACF1 MCCC2 MDC1 MDN1 MKI67 MTCL2 MTOR NEB NPIPA6 NR2C2 NSD1 NSF ORAI1 PANX1 PCDHGB5 PCMTD2 PCNT PDLIM2 PFKFB4 PIK3AP1 PNCK POLR2A PRKDC PRR15L PRRC2A RAB43 RELN RGPD6 SERPINE1 SLC2A1 SLC51A SMCR8 SPTBN1 SRCAP SYNE1 TBC1D9B TFF1 TFF2 TRAPPC12 TRIM27 TRIO TUBGCP3 USP54 UTRN WDFY3 ZBED6

Column: ppat.1013560.s013.xlsb-N-6h_MOCK_vs_WNV-WT-Unnamed_1
Genes (9): AKAP9 C4B CXCL5 GASK1A HP LBP SERPINA3 SOD2 UBD

Column: ppat.1013560.s013.xlsb-Q-6h_MOCK_vs_E_UA-Table_S4_Q-6h_MOCK_vs_E_UA_-_significant_DEGs
Genes (63): ABCF1 ABCF2-H2BK1 ADM2 ALDH16A1 ARVCF ATP6V0C BRD3OS C1orf56 CDKN2C CHAC1 COL18A1 COL9A3 CYSTM1 DBNDD1 DGKK EEF2K EHMT2 EMID1 EML1 ENGASE ESRRA FN3K H4C3 HES6 HIRIP3 HNRNPUL2 HOXA7 HSPB1 ID4 IFITM3 KCNE5 KRTCAP2 LARGE2 LENG8 MAFK METTL22 MPV17L NCR3LG1 NDUFA7 PFKFB3 PHRF1 RALGPS1 RNASEK ROMO1 RPL28 RPS10-NUDT3 RPS28 RTL8A S100A11 SFTPB SH3BGRL3 SH3BP2 SLC30A1 SMAD6 SYT12 TAPBP TCF7L1 TEDC1 TIMP1 TMEM179B VPS9D1 ZBTB45 ZNHIT3

Column: ppat.1013560.s013.xlsb-Q-6h_MOCK_vs_E_UA-Unnamed_1
Genes (81): ABCF1 ABCF2-H2BK1 ADM2 ALDH16A1 AP2A2 ARVCF ATP6V0C BRD2 BRD3OS C1orf56 CDKN2C CHAC1 CHCHD10 COL18A1 COL9A3 CSNK2B CYSTM1 DBNDD1 DGKK EEF2K EHMT2 EMID1 EML1 ENGASE ENTREP3 ESRRA FN3K H4C3 HES6 HIRIP3 HNRNPUL2 HOXA7 HSPA1B HSPB1 ID4 IFITM3 KCNE5 KRTCAP2 LARGE2 LENG8 LSM14A MAFK MBOAT7 METTL22 MPV17L MT-CO2 MT-ND6 NCR3LG1 NDUFA7 NPIPB3 PFKFB3 PHRF1 PRPF8 RALGPS1 RNASEK ROMO1 RPL28 RPS10-NUDT3 RPS28 RRN3 RTL8A S100A11 SARS2 SCAMP3 SFTPB SH3BGRL3 SH3BP2 SLC30A1 SMAD6 SYT12 TAPBP TCF7L1 TEDC1 TIMP1 TMEM179B UTP4 VARS1 VPS52 VPS9D1 ZBTB45 ZNHIT3

Column: ppat.1013560.s013.xlsb-Z-12h_MOCK_vs_WNV-WT-Table_S4_Z-12h_MOCK_vs_WNV-WT_-_significant_DEGs; ppat.1013560.s013.xlsb-Z-12h_MOCK_vs_WNV-WT-Unnamed_1
Genes (12): ATF3 BHLHA15 CHAC1 CYP1A1 DDIT3 HERPUD1 ID4 LBP SERPINA3 SESN2 SLC30A1 TBX2

Column: ppat.1013560.s013.xlsb-AC-12h_MOCK_vs_E_UA-Table_S4_AC-12h_MOCK_vs_E_UA_-_significant_DEGs; ppat.1013560.s013.xlsb-AC-12h_MOCK_vs_E_UA-Unnamed_1
Genes (10): CCDC183 CYP1A1 ID4 NDRG1 PIGZ SERPINE1 SLC30A1 SMAD7 VARS1 ZNF827

Column: ppat.1013560.s013.xlsb-AF-12h_MOCK_vs_E_CG-Unnamed_1
Genes (5): CYP1A1 ID4 PIGZ RING1 SLC30A1

Column: ppat.1013560.s013.xlsb-AI-12h_MOCK_vs_E-MAX-Table_S4_AI-12h_MOCK_vs_E-MAX_-_significant_DEGs; ppat.1013560.s013.xlsb-AI-12h_MOCK_vs_E-MAX-Unnamed_1
Genes (11): CCDC183 CYP1A1 ID4 NDRG1 PFKFB4 PIGZ SKIL SLC16A3 SLC30A1 SLC6A8 SMAD7

Column: ppat.1013560.s013.xlsb-AL-24h_MOCK_vs_WNV-WT-Table_S4_AL-24h_MOCK_vs_WNV-WT-_significant_DEGs
Genes (1952): A1CF AADAC AADAT ABCA1 ABCA7 ABHD10 ABHD11 ABHD13 ABHD6 ABLIM3 ACAP1 ACBD3 ACKR3 ACKR4 ACOT4 ACP2 ACSL1 ACSS3 ACTRT3 ACVR1 ACVR1B ACVR2A ADAM19 ADAMTS1 ADAMTS12 ADAT1 ADCK2 ADCY3 ADCY5 ADCY7 ADCY9 ADGRA3 ADGRB2 ADM ADNP ADRB1 AFAP1 AGAP4 AGT AK7 AKAP17A AKAP3 AKAP5 AKAP8L AKAP9 AKNA AKR1C4 AKR1D1 ALDH1B1 ALDH1L2 ALDOC ALG10 ALG2 ALG6 ALOX15B ALPK3 ALS2CL AMIGO1 AMIGO2 AMOT AMPD3 ANGEL2 ANKEF1 ANKLE1 ANKRD1 ANKRD12 ANKRD30BL ANKRD36C ANKRD37 ANKS4B ANKZF1 ANXA2R AP3D1 AP3M2 APBA1 APBA3 APEX2 APH1B APLF APOL6 AQP10 AQP11 AQP4 ARAP3 ARCN1 AREG ARF1 ARF4 ARFGAP3 ARFGEF3 ARHGEF2 ARHGEF26 ARHGEF3 ARHGEF35 ARID4A ARL1 ARL4A ARL4D ARL5B ARL8A ARMCX1 ARMCX3 ARRB1 ARRDC2 ARSD ASF1B ASPNAT ASS1 ASTE1 ATF2 ATF4 ATOH1 ATOSB ATP11C ATP6V1C2 ATP6V1D ATP6V1G1 ATP6V1H ATP7B AUH AUNIP AUTS2 AVPR1A AZI2 B3GALNT1 B3GALT1 B3GALT9 B3GAT2 B3GNT8 B4GALNT1 BACH1 BACH2 BAG1 BAG6 BAMBI BARD1 BBC3 BBS12 BCAM BCAN BCAS1 BCAS3 BCDIN3D BCL2L2 BCL3 BCORL1 BDKRB1 BEND3 BEST1 BET1 BEX2 BEX4 BHLHA15 BHLHE40 BHLHE41 BIRC3 BLM BLOC1S3 BLTP3A BMP8A BNIP1 BNIP3 BNIP3L BORCS6 BPNT2 BRCA1 BRF1 BRI3 BRI3BP BRINP3 BRIP1 BTD BTG3 BTN3A1 C10orf143 C17orf100 C17orf107 C18orf54 C1GALT1C1 C1GALT1C1L C1QL3 C1QTNF3 C1RL C1orf52 C1orf56 C1orf74 C21orf91 C2CD2 C2CD2L C3 C3orf52 C3orf70 C8orf58 C9orf72 CAB39L CABLES1 CACHD1 CADM4 CADPS2 CALCR CALHM2 CALR CAMKV CAPN12 CARD6 CARMIL2 CASKIN2 CASP2 CBX2 CBX7 CBY2 CCDC12 CCDC125 CCDC126 CCDC127 CCDC134 CCDC137 CCDC138 CCDC149 CCDC163 CCDC186 CCDC59 CCDC71 CCDC71L CCDC87 CCDC9 CCL20 CCN1 CCN2 CCNB1IP1 CCND1 CCND3 CCNE1 CCNE2 CCNG2 CCNL1 CCNYL1 CCR1 CCR6 CD2AP CD55 CD58 CD82 CDAN1 CDC25A CDC6 CDC7 CDCA4 CDCA7 CDH15 CDH6 CDH8 CDK19 CDK2 CDK2AP2 CDK5R1 CDK7 CDKN1B CDKN2B CDR2 CDRT4 CDT1 CEBPD CEMIP CEMIP2 CENPB CENPX CEP112 CEP120 CEP19 CEP57 CEP68 CEP85L CFAP44 CGN CHAC1 CHAC2 CHAF1B CHD9 CHGB CHML CHMP2B CHN2 CHRNA5 CHST10 CHST14 CHST3 CHSY1 CHSY3 CHTF8 CIMAP1B CIRSR CISD2 CKS2 CLCN4 CLCN6 CLDN14 CLDN2 CLDN3 CLGN CLIP4 CLK1 CLK3 CLK4 CLN5 CLN6 CLN8 CLPTM1 CLRN3 CLSPN CLTRN CMYA5 CNIH2 CNIH3 CNNM2 CNNM3 CNNM4 CNOT12 CNP COBL COCH COG3 COG5 COG6 COL26A1 COLGALT1 COLGALT2 COLQ COMMD3-BMI1 COPA COPG1 COPZ2 COQ10B CORO7 COXFA4L3 CPAMD8 CPB2 CPEB3 CPEB4 CPM CPN2 CPNE8 CPT2 CREB3 CREB3L2 CREB3L4 CREB5 CREBRF CREBZF CRELD1 CRELD2 CRISPLD1 CROT CRYBG1 CSK CSTA CSTF2 CSTF2T CTSC CTTNBP2NL CTU1 CXCL1 CXCL10 CXCL2 CXCL3 CXCL5 CXCL8 CYB561D1 CYBC1 CYP1A2 CYP1B1 CYP26B1 CYP2J2 CYP2U1 CYREN CYTH2 DAB2 DACT2 DAG1 DAGLA DAPK3 DBR1 DCBLD1 DCDC2 DCHS1 DCLK2 DCLRE1A DCLRE1B DCTN6 DDIAS DDIT3 DDR2 DDX17 DDX50 DDX60 DEDD2 DEGS1 DENND2A DENND4A DENND5A DEPP1 DEPTOR DERL2 DGAT2 DGCR2 DGCR8 DHFR2 DHRS13 DIAPH2 DIS3L DISP1 DISP2 DKK1 DLAT DLG4 DLGAP3 DLL4 DNAH17 DNAH6 DNAJB11 DNAJB4 DNAJB5 DNAJB9 DNAJC1 DNAJC10 DNAJC24 DNAJC25 DNAJC3 DNAJC6 DNHD1 DNMBP DNMT3B DOK1 DOK6 DOLK DORIP1 DPYSL5 DSG3 DSTYK DTL DTWD2 DTX3L DUOX2 DUOXA2 DUSP16 DUSP4 DUSP6 DUSP7 DYNC2I1 DYNLL1 DYNLL2 DYRK3 DZANK1 E2F1 E2F2 E2F7 E2F8 EAF2 ECE1 ECHDC3 EDEM1 EDEM2 EEA1 EEF1AKMT3 EEF2KMT EEPD1 EFHD2 EFNA1 EFNA3 EGFLAM EGLN1 EGR1 EIF2A EIF2AK3 EIF3A EIF3CL EIF4B ELAC1 ELF3 ELFN1 ELK1 ELK3 ELMO2 ELP4 EMC2 EMC9 EMILIN1 EMP2 EMX1 ENDOD1 ENO2 ENPP4 ENTPD1 EPDR1 EPHA1 EPHB2 EPHX1 EPM2AIP1 EPO EPOR ERCC6L ERFE ERICH2 ERLEC1 ERLIN1 ERLN ERMARD ERN1 ERO1B ERP44 ESCO1 ESF1 ESRP1 ESRRB ETS2 ETV2 EVI5 EXO1 EXO5 EXOC4 EXT2 EXTL3 F2R F8A1 FAABTP FAM110B FAM111B FAM117A FAM131C FAM13A FAM151A FAM171A2 FAM171B FAM174A FAM20A FAM20C FAM222A FAM229B FAM241B FAM78A FASTKD5 FAT1 FAT4 FBXO10 FBXO16 FBXO25 FBXO31 FBXO32 FBXO8 FBXO9 FERMT1 FGA FGD1 FGF11 FGF19 FGF2 FGG FHIP1A FHL2 FIBIN FICD FITM2 FKBP11 FKBP14 FKBP1B FKBP2 FKBP5 FKRP FLCN FLRT3 FLVCR2 FN3KRP FNBP4 FNDC3B FNIP1 FOS FOXC1 FOXD1 FOXD2 FOXG1 FOXJ2 FOXN2 FOXQ1 FOXRED2 FPGT-TNNI3K FRAT1 FRS3 FSD1L FST FURIN FUT1 FXR2 FXYD3 FZD1 FZD2 FZD4 FZD6 FZD8 G0S2 GAB2 GADD45A GADD45B GALK2 GALNT10 GALNT4 GALNT7 GAP43 GAS6 GATA3 GBA1 GBE1 GBP1 GBP7 GCLC GCLM GDF11 GDF15 GDF7 GDNF GEMIN5 GEMIN8 GFI1 GFPT1 GID4 GINS1 GINS2 GINS3 GINS4 GJA1 GJB1 GJB2 GJD3 GLA GLDN GLIS3 GLUD2 GMCL1 GMNC GMPPA GMPPB GNA13 GNL3 GOLGA2 GOLGA4 GOLGA5 GOLGA6L9 GOLGA8A GOLGA8R GOLGB1 GOLPH3 GOLPH3L GOLT1B GON7 GORAB GORASP2 GOSR2 GP1BB GPAT4 GPATCH11 GPER1 GPHRB GPR119 GPR146 GPR157 GPR162 GPR19 GPR39 GPRASP2 GPRASP3 GPRC5B GPRIN1 GRAMD1A GRAMD2B GRAMD4 GREM2 GRHL1 GSDMB GSTO2 GTF2B GTF2H2C GTPBP10 GTPBP2 GULP1 GXYLT1 GXYLT2 H2AC15 H2AC7 H2AX H2BC11 H2BC17 H2BC4 H2BC8 H2BC9 H3C4 H4C15 H4C16 H4C8 H6PD HAT1 HAUS3 HBP1 HCAR2 HCAR3 HCFC2 HCN4 HDAC5 HDAC7 HDAC9 HDLBP HELLS HEMK2 HEPACAM2 HERC3 HERC5 HERPUD1 HEY1 HHEX HID1 HILPDA HINT3 HIVEP2 HK2 HLA-E HLF HM13 HMBOX1 HMCN2 HMGCS1 HOMER2 HOOK1 HOXA11 HOXD1 HPR HR HRG HS3ST3B1 HS6ST1 HSD11B2 HSD17B14 HSD17B7 HSP90B1 HSPA13 HSPA5 HSPA8 HSPB8 HUNK HYAL2 HYOU1 IBTK ICA1 ICAM1 ICMT ID1 ID3 IDI1 IER2 IER3IP1 IFI6 IFIH1 IFIT1 IFIT2 IFIT5 IFITM3 IFNGR2 IFRD1 IFT27 IFT70B IFT80 IGFBP1 IGFBP3 IGFBP4 IGFLR1 IGSF3 IGSF9 IHH IKBKB IL10RB IL15 IL17D IL17RA IL17RB IL27RA IL2RG IL32 IL4R IL6R INAVA INHA INKA2 INPP5F INSIG1 INSIG2 INTS10 INTS7 IPMK IRAK2 IRF1 IRF2BPL IRS1 IRS2 ISCU ISG15 ISG20 ITCH ITGA5 ITGA7 ITGAM ITIH5 ITPKA ITPRIP ITPRIPL1 JAGN1 JAK2 JAKMIP2 JDP2 JMJD1C JMJD6 JMJD7-PLA2G4B JMY JUND KANK2 KANSL3 KAT14 KAT5 KAZN KBTBD7 KBTBD8 KCNAB1 KCNC1 KCNC4 KCNE3 KCNJ3 KCNK5 KCNK6 KCNMB3 KCNT2 KCTD1 KDM3A KDM4C KHK KIAA0232 KIAA1549 KIF16B KIF21A KIF5C KITLG KIZ KLB KLF11 KLF12 KLF2 KLF4 KLF6 KLF9 KLHDC7B KLHL24 KLHL25 KLHL28 KLHL31 KLHL42 KNOP1 KPNA5 L3MBTL3 LAMP3 LARP1B LARP6 LBP LCMT2 LDB1 LDLR LDLRAP1 LEAP2 LFNG LGALS1 LGALSL LGI2 LGI4 LGR5 LIF LIFR LIMD1 LIN37 LIN54 LIN7C LINGO1 LMAN1 LMAN2L LOC114841035 LOX LPCAT4 LPIN1 LRATD2 LRFN1 LRG1 LRMDA LRP10 LRP12 LRRC1 LRRC17 LRRC2 LRRC24 LRRC37B LRRC49 LRRC58 LRRC59 LRRC66 LRRC8A LRRC8B LRRC8C LRRN1 LSM14A LTN1 LUZP1 LYL1 LYN LYSMD3 LYSMD4 LZTFL1 MACIR MAFB MAFF MAFG MAFK MAGEF1 MAGT1 MAML2 MAN1C1 MANEA MANF MANSC1 MAP10 MAP1A MAP1B MAP1LC3B MAP1S MAP2K3 MAP2K6 MAP3K4 MAP3K6 MAP3K7CL MAP3K8 MAP3K9 MAP4K3 MAPK8IP3 MARS2 MASP2 MAT2A MBNL2 MBOAT1 MBOAT4 MCEE MCM10 MCM2 MCM4 MCM6 MCUR1 MDM4 MED8 MEDAG MEF2D MEPCE MERTK MESP2 METRNL METTL13 METTL4 MGAT5 MGME1 MIA3 MICU3 MID1IP1 MIDEAS MIMS1 MINAR1 MINPP1 MIS12 MLLT10 MMP14 MMP15 MMP25 MNT MNX1 MOB3B MOCOS MOCS1 MORN4 MOSPD1 MOSPD2 MPHOSPH10 MPV17L MR1 MREG MRGPRF MRM1 MRM2 MSH6 MST1 MSTO1 MT1E MT1F MT1G MT1X MT2A MTARC1 MTDH MTERF1 MTFP1 MTFR1 MTMR9 MUL1 MVD MVP MXI1 MYADM MYB MYBL1 MYC MYCN MYD88 MYL3 MYL5 MYLIP MYO15B MYO7B MYOM1 MYORG MZT1 N4BP2 NAA80 NACC2 NAGA NAMPT NANS NAPRT NAT8 NAV3 NBEAL1 NBPF11 NBPF12 NCAPG NCEH1 NCKAP5 NCS1 NDEL1 NDNF NDRG1 NECTIN1 NECTIN3 NEDD9 NEIL3 NEO1 NES NEU1 NEU3 NEURL3 NFE2L3 NFIL3 NFKB2 NFKBIA NFKBIB NFKBIE NFXL1 NGDN NIBAN1 NKTR NKX3-1 NLK NNMT NOD1 NOL3 NOP2 NOSTRIN NOTCH1 NOTCH3 NPHP4 NPIPA6 NPIPB11 NPIPB15 NPIPB2 NPPB NR0B2 NR1D1 NR1D2 NR2F1 NR2F2 NR4A1 NR4A2 NRG4 NRP1 NT5DC4 NTAN1 NTN1 NTN4 NUAK2 NUCB2 NUDT17 NUDT4 NUP50 NUPR1 NUS1 NXPH2 NYAP1 OBI1 OLFM2 OLFM3 OLFML3 OPTN OR2I1 ORC5 OSBPL2 OSER1 OSGIN1 OSMR OSR1 OSR2 OSTC OTUD1 OXCT2 OXLD1 OXTR P2RY1 P2RY11 P2RY2 PADI2 PALM3 PANK3 PAPPA2 PAPSS2 PAQR4 PARD3B PARM1 PARP11 PARP14 PARP15 PARP9 PASK PATL1 PATZ1 PCDH1 PCDH17 PCDH20 PCDHA2 PCDHA3 PCDHB11 PCDHB13 PCDHB14 PCDHB16 PCDHB2 PCDHB5 PCDHB8 PCDHGA10 PCDHGA2 PCDHGA4 PCDHGA7 PCDHGB5 PCDHGC3 PCGF1 PCGF2 PCK1 PCMTD1 PCNX2 PCYOX1 PDGFRA PDIA4 PDK1 PDK4 PDLIM2 PDP2 PDRG1 PDX1 PECAM1 PEDS1 PEDS1-UBE2V1 PEX7 PFDN4 PFKFB3 PFKFB4 PGBD1 PGF PGM2L1 PGM3 PHETA1 PHETA2 PHLDA1 PHLPP2 PHOSPHO2 PI15 PIBF1 PIGC PIGQ PIGW PIK3C3 PIK3IP1 PIK3R3 PIM1 PIM2 PIM3 PIP4K2A PIP4P1 PIP5K1C PITPNM3 PITX1 PJA2 PKMYT1 PKNOX2 PLA1A PLA2G15 PLA2G4C PLAGL2 PLAU PLCD1 PLCG1 PLCH1 PLD6 PLEKHA2 PLEKHA5 PLEKHA6 PLEKHO2 PLIN2 PLK3 PLPP5 PLPPR1 PLPPR3 PLSCR4 PLXDC2 PLXNA1 PLXNA2 PLXNC1 PMAIP1 PMM2 PMP22 PNCK PNPLA8 PNRC1 POC1B-GALNT4 PODXL POFUT4 POLA2 POLD3 POLE2 POLR1A POLR3D POLR3H POP1 POPDC1 POU3F2 POU6F2 PP2D1 PPARGC1A PPFIA3 PPFIA4 PPIB PPM1E PPM1K PPP1R12B PPP1R15A PPP1R3C PPP1R3E PPP1R3G PPP2R2B PPP2R5B PPP4R2 PRDM2 PREB PRKCZ PRKN PRLR PROZ PRPF38B PRRC1 PRRT1B PRTG PRXL2B PRXL2C PSAPL1 PSEN2 PSMC3IP PTAFR PTBP2 PTCD1 PTGDR2 PTGER4 PTGFRN PTGS1 PTPDC1 PTPRB PTPRH PTPRK PTPRM PTX3 PUM1 PUM2 PVRIG PWP2 PWWP2A PWWP3A PXDC1 PXMP2 PYGO2 QNG1 QSOX2 R3HDM2 RAB11FIP5 RAB23 RAB35 RAB39B RAB3A RAB3GAP2 RAB3IL1 RAB5A RAB5B RAB6A RAB6B RABAC1 RABGGTB RAD51 RAG1 RASA4B RASD1 RASSF1 RASSF10 RB1CC1 RBL1 RBM12 RBM12B RBM14 RBM24 RBM27 RBM38 RBMXL1 RBPMS2 RCAN2 RCC2 RELB RETREG1 REXO2 RFC1 RFTN2 RFWD3 RFX3 RFXAP RGS16 RGS2 RHOB RHOBTB2 RHOH RHOQ RHOT1 RIBC2 RIMKLA RIPK1 RLF RMI1 RMI2 RNASE1 RND3 RNF103 RNF113A RNF139 RNF181 RNF186 RNF214 RNF227 ROR1 RORA ROS1 RPGRIP1L RPL17-C18orf32 RPL36AL RPN1 RPP25 RPS6KA1 RRAGC RRAGD RRAS RSRC2 RSRP1 RTL10 RTN4RL1 RTN4RL2 RUMY2 RUMY3 RUNX1 RUSF1 RWDD2A S100A14 S100PBP S1PR3 SACK1E SACK1G SACS SAMD13 SASS6 SAT1 SAT2 SCAPER SCARA3 SCNN1D SCTR SCYL1 SDAD1 SDC1 SDC3 SDF2L1 SDR42E1 SEC11C SEC23B SEC24A SEC24B SEC24D SEC61A1 SEC61G SEC63 SECTM1 SEL1L SELENOK SELENOM SELENOS SEMA3B SEMA4B SEMA4C SEMA4D SEMA6C SENP8 SEPTIN8 SERINC5 SERP1 SERPINA4 SESN2 SETBP1 SETMAR SETX SF3B4 SFT2D2 SFTPB SGK1 SGK3 SGPL1 SGPP1 SGSH SGSM1 SH2D4A SH3BGRL2 SH3GLB1 SH3PXD2B SH3RF3 SHC2 SHCBP1 SHLD3 SHROOM1 SHROOM3 SIPA1L2 SIX1 SKA3 SKIDA1 SLC10A7 SLC12A4 SLC15A2 SLC16A1 SLC16A10 SLC16A9 SLC17A2 SLC17A5 SLC17A8 SLC19A1 SLC1A3 SLC1A5 SLC22A15 SLC22A7 SLC25A20 SLC25A36 SLC26A1 SLC27A4 SLC29A3 SLC2A13 SLC2A2 SLC2A6 SLC30A4 SLC30A5 SLC33A1 SLC34A2 SLC35B1 SLC35B4 SLC35D1 SLC35E1 SLC35G1 SLC38A4 SLC39A10 SLC39A3 SLC43A3 SLC45A3 SLC46A1 SLC49A4 SLC4A11 SLC5A3 SLC5A6 SLC61A1 SLC66A2 SLC67A2 SLC6A14 SLC6A6 SLC6A8 SLC71A1 SLC7A1 SLC7A2 SLC7A5 SLC8B1 SLC9D1 SLCO2A1 SLF1 SMAD6 SMAP1 SMARCB1 SMIM14 SMIM29 SMLR1 SMN1 SMNDC1 SMO SMPD1 SMPDL3B SNAI1 SNAP25 SNAPC3 SNCA SNN SNORC SNRNP35 SNTB1 SNX16 SNX27 SNX9 SOCS1 SOCS3 SOD2 SORBS1 SOSTDC1 SOX13 SP5 SP8 SPAG4 SPARCL1 SPATA33 SPC24 SPCS2 SPDYE1 SPECC1L SPICE1 SPMIP4 SPON2 SPOUT1 SPP1 SPRY2 SPRY4 SPRYD3 SPSB3 SPTLC3 SPTSSB SPTY2D1 SQSTM1 SRC SRP19 SRP68 SRP72 SRPRA SRPRB SRRM1 SRRM3 SRSF4 SSR1 SSR2 SSR3 ST3GAL1 ST3GAL3 ST3GAL4 ST6GALNAC4 ST6GALNAC5 STAP2 STARD13 STARD4 STARD5 STBD1 STC2 STEAP1B STEAP2 STEAP3 STIM2 STOML1 STOX1 STOX2 STRIP2 STX5 STYK1 SULT1C4 SUMF1 SUPT20HL2 SUPT3H SUSD4 SUSD6 SVEP1 SYF2 SYNGR3 SYNM SYNRG SYPL2 SYT12 SYTL4 SYVN1 SZT2 TADA1 TAF15 TAF1A TAF1D TAT TBC1D10A TBC1D12 TBC1D15 TBC1D17 TBC1D19 TBC1D23 TBC1D24 TBC1D25 TBC1D2B TBC1D3L TBK1 TBL2 TBX15 TBX19 TCEA1 TCEAL8 TCEAL9 TCF19 TCHP TCP11L2 TCTN3 TEFM TEKTIP1 TENT5C TESK2 TET1 TEX2 TFG TFPI2 TGDS TGFB1 TGOLN2 THAP5 THBS1 THEM6 THEMIS2 THSD7A TIFA TIGAR TIMD4 TIMM17A TIMM23B TIMM8A TIMP3 TIPE3 TIPIN TIRAP TLCD4-RWDD3 TLR5 TM2D2 TM4SF4 TMCC1 TMED10 TMED2 TMED5 TMED7 TMED7-TICAM2 TMEM121B TMEM131L TMEM14A TMEM150B TMEM150C TMEM151A TMEM168 TMEM169 TMEM170B TMEM177 TMEM182 TMEM185A TMEM185B TMEM198 TMEM200A TMEM201 TMEM225B TMEM250 TMEM263 TMEM268 TMEM269 TMEM276-ZFTRAF1 TMEM38A TMEM39A TMEM43 TMEM45A TMEM62 TMEM63A TMEM79 TMEM9B TMF1 TMPPE TMPRSS9 TMT1B TMTC3 TNFAIP2 TNFAIP3 TNFRSF10A TNFRSF11B TNFRSF21 TNIP1 TNIP2 TNRC6C TNS1 TNS2 TOB2 TOE1 TOGARAM2 TONSL TOR1AIP1 TOR1B TOR3A TP53 TP53BP2 TP53I11 TP53RK TPBG TPRG1 TPTEP2-CSNK1E TRA2B TRAF3IP2 TRAM1 TRAM1L1 TRAM2 TRAPPC11 TRERF1 TRIB3 TRIM2 TRIM27 TRIM29 TRIM45 TRIM5 TRIM59 TRIM62 TRIM68 TRIQK TRMT11 TRPC1 TRPC6 TSC22D2 TSC22D3 TSHZ2 TSPAN10 TSPAN14 TSPAN9 TSPYL2 TTBK2 TTC13 TTC21A TTC22 TTLL12 TTLL7 TTPAL TTYH3 TULP3 TVP23B TVP23C TVP23C-CDRT4 TWNK TXNIP TXNL4B TYW1B UAP1 UAP1L1 UBA5 UBB UBC UBE2B UBE2J1 UBL3 UBXN4 UFL1 UFM1 UGDH UGT2B11 UGT8 UHRF1 ULBP1 ULBP3 UNC5B UNC93A UNG UPK3BL1 URAD URB2 URGCP USO1 USP43 USP50 UTRN UVRAG UXS1 VAMP4 VANGL1 VDR VEGFB VEGFD VOPP1 VPS11 VSIG10 VWA1 WARS1 WBP2 WDCP WDR25 WDR53 WDR5B WDR76 WHAMM WIPI1 WNT2B WNT5A WNT9B WSB1 XCL1 XIAP XRCC2 XRCC3 XRN1 XRRA1 XXYLT1 XYLT2 YIPF2 YIPF5 YIPF6 YJU2 YPEL2 YWHAH YY2 ZBED1 ZBED3 ZBED6 ZBED8L ZBTB14 ZBTB20 ZBTB42 ZBTB47 ZBTB7B ZBTB8A ZC3H12D ZC3H4 ZCCHC7 ZCWPW1 ZCWPW2 ZDHHC1 ZDHHC13 ZDHHC23 ZDHHC5 ZEB1 ZFAND2A ZFAND3 ZFAND5 ZFP28 ZFP30 ZFP36 ZFPL1 ZFTA ZFYVE28 ZIK1 ZKSCAN2 ZKSCAN4 ZMYM6 ZNF100 ZNF165 ZNF18 ZNF195 ZNF205 ZNF223 ZNF230 ZNF235 ZNF251 ZNF257 ZNF273 ZNF275 ZNF28 ZNF280A ZNF280C ZNF283 ZNF285 ZNF292 ZNF30 ZNF302 ZNF319 ZNF333 ZNF346 ZNF367 ZNF391 ZNF396 ZNF438 ZNF443 ZNF444 ZNF45 ZNF467 ZNF468 ZNF486 ZNF491 ZNF501 ZNF524 ZNF525 ZNF526 ZNF530 ZNF550 ZNF551 ZNF552 ZNF572 ZNF579 ZNF581 ZNF597 ZNF607 ZNF618 ZNF620 ZNF625 ZNF629 ZNF671 ZNF697 ZNF70 ZNF701 ZNF706 ZNF708 ZNF709 ZNF71 ZNF718 ZNF724 ZNF726 ZNF738 ZNF749 ZNF75D ZNF772 ZNF774 ZNF776 ZNF782 ZNF786 ZNF813 ZNF816 ZNF841 ZNF845 ZNG1C ZRSR2 ZSCAN16 ZSCAN29 ZSWIM3
